Source: Rummagene, which extracts columns of genes from supplementary tables. Genes are given as human symbols even where the study used another organism, and not in the table's order.

Genes (6): CD14, CD19, CD2, NCAM1, NRP1, TEK
Column: jciinsight-8-131419-s203.pdf-1-Unnamed_0

Paper: PMC10807724
